Paper: PMC12176680
Source: Rummagene, which extracts columns of genes from supplementary tables. Genes are given as human symbols even where the study used another organism, and not in the table's order.

Column: mmc1.pdf-2-Antibody
Genes (11): CD14, SOD1, MRC1, CD86, BGLAP, SPP1, CD68, CAT, IL10, TNFRSF1B, ARG1
